Paper: PMC6050392
Gene lists read by software from the paper's tables and supplementary files (Rummagene). Names were converted to human gene symbols, whatever the organism studied; row order is not kept.

Column: fneur-09-00564.nxml--Demographics
Caption: All participants post-stroke had a unilateral brain lesion from a single stroke at least **1**  Participant demographicsParticipantS1S2S4S5S6S7S9S10S11S13S14S15C2C3C4C5C6C7C8C9
Genes (11): C2, RPS15, C7, C4A, C9, PSMD1, C3, RPS5, C6, C5, RPS13
